Paper: PMC12014265
Source: Rummagene, which extracts columns of genes from supplementary tables. Genes are given as human symbols even where the study used another organism, and not in the table's order.

Column: HUMU2025-1725906.nxml-Table_2-Genetic_defect
Genes (7): PIK3R1, SH3KBP1, ARHGEF1, PIK3CD, POU2AF1, MOGS, PIK3CG

Column: HUMU2025-1725906.nxml-Table_3-Genetic_defect
Genes (9): SEC61A1, IRF2BP2, IKZF1, CTNNBL1, TRNT1, NFKB2, NFKB1, ATP6AP1, PTEN
